Gene lists read by software from the paper's tables and supplementary files (Rummagene). Names were converted to human gene symbols, whatever the organism studied; row order is not kept.

Genes (49): CYTH1, DAGLB, DBI, DBNL, DCAF1, DCN, DCP1A, DCTN2, DCTN3, DCTN4, DDX39A, DEK, DERL1, DHX36, DIDO1, DIO3, DLST, DMTN, DNAJB4, DNAJC25, DNAJC9, DNTTIP1, DOCK2, DOCK5, DOK3, DOP1B, DPH5, DPT, DTNA, DUOX2, DYNLL1, ECM1, EEF1A1, EEF1D, EI24, EIF2B2, EIF2B3, EIF5B, ELANE, ELF1, ELOC, EMD, EMILIN2, EMP1, ENAH, ENO2, ENO3, ENOPH1, ENY2
Column: tpa-109-1166-s005.pdf-5-CYRIB

Genes (49): EPB42, EPDR1, EPHA1, EPN1, EPX, ERH, EVL, EXOC4, F7, FABP5, FAM107A, FAM151B, FBLN1, FBXO30, FCHO2, FCN1, FERMT3, FES, FGA, FGB, FGD3, FGF2, FGG, FGR, FHIP1B, FHL1, FHL3, FIBP, FIP1L1, FKBP1A, FKBP5, FLII, FLT1, FMNL1, FMO1, FMO3, FN1, FNBP1L, FOLR1, FUBP1, FUBP3, FUS, FYTTD1, GALNS, GAMT, GATAD2A, GATAD2B, GCA, GET4
Column: tpa-109-1166-s005.pdf-6-EPB41

Genes (48): MIDEAS, MMP8, MMP9, MOB4, MPC1, MPC2, MPEG1, MPO, MRC1, MRPS17, MRPS25, MSRA, MT-ATP8, MT-CO2, MT-ND3, MT-ND5, MTHFR, MTM1, MVB12A, MYADM, MYDGF, MYG1, MYL6, MYO1F, MYO1G, MYZAP, NAPA, NASP, NAT10, NCALD, NCBP1, NCF1, NCF4, NCKAP1L, NCOA2, NDOR1, NDUFB4, NDUFB7, NDUFC2, NDUFS8, NEDD4L, NELFE, NF2, NOSIP, NOTCH3, NPC2, NQO1, NR3C1
Column: tpa-109-1166-s005.pdf-8-MICAL3

Genes (48): NT5C3A, NT5DC1, NUP153, NUP35, NUP62, OGN, OLFML1, OLFML2A, OLFML3, OLR1, OSBPL2, OSTF1, OTULINL, PADI4, PALLD, PALM, PALS1, PAM, PAPOLA, PARK7, PARVG, PAWR, PCBP1, PCOLCE, PDLIM1, PDLIM2, PDLIM3, PDLIM4, PDS5B, PEA15, PEF1, PFKFB2, PFN2, PGLS, PGLYRP1, PGM5, PGRMC1, PHGDH, PHIP, PIGS, PLD3, PLEK, PLEKHA2, PLEKHA6, PLPP6, PLS1, PLSCR1, PMF1
Column: tpa-109-1166-s005.pdf-9-NT5C2

Genes (44): A1BG, A2M, ACOXL, AHSG, ALB, ALDH3A1, ANXA2, ANXA5, ARG1, BLMH, CALR, CFD, DSG1, DSG4, ENO1, FLNA, GC, GSDMA, GSN, HP, JUP, KRT79, LGALSL, LMNA, LRRC15, MYO5B, NAGK, ORM1, PANK4, PLEKHO1, POF1B, POFUT2, PPP1CB, PSMA5, PSMB2, RPN1, S100A16, SDR9C7, SERPINC1, TF, TGM1, TMEM131, TNNT3, VTN
Column: tpa-109-1166-s007.pdf-0-C3

Genes (57): ACTBL2, AHSG, AKR1B1, ALB, ANXA1, ANXA5, APEH, ARHGEF40, ASAH1, B3GAT1, BAIAP3, CAPN1, CREBRF, CTNNA1, CTSA, DDAH2, EDC4, EEF2, EIF2B5, EIF5A2, EIF6, GDI2, HAL, HARS1, HAUS5, HNRNPU, HSPA1B, HSPA5, IDH2, IQGAP3, IQSEC1, JHY, NME1, NPM1, OBSCN, PADI1, PKM, PKP1, PLA2G12A, PLEC, PPL, PSMA1, PSMA7, PSMB4, RAB10, RNF212, RO60, RSKR, SET, SMC4, SULT2B1, TERT, TF, TMED10, TOMT, VCP, WASF2
Column: tpa-109-1166-s007.pdf-1-DSC1

Genes (19): ACTR3, ANXA7, CANX, CAT, CTSD, FLNA, IDE, KRT10, KRT77, MTFR2, MYH9, PDCD6, PSMA3, RPS15A, SCN2A, TOP1MT, TPI1, VCL, YBX3
Column: tpa-109-1166-s007.pdf-2-SMTN

Paper: PMC12180699
